Paper: PMC8863774
Gene lists read by software from the paper's tables and supplementary files (Rummagene). Names were converted to human gene symbols, whatever the organism studied; row order is not kept.

Column: 43032_2021_Article_731.nxml--Gene_symbol
Caption: CFX Maestro™. The primers for detecting the gene expression profile are listed in Table **1**  qRT-PCR primers sequencesGLI1GLI2GLI3SMOBCL-2CCND1P21BMP4FoxM1c-MYCP27VEGFTP53B2M
Genes (10): VEGFA, IFI27, TP53, BMP4, SMO, CCND1, GLI1, GLI3, GLI2, B2M
